Paper: PMC5490654
Source: Rummagene, which extracts columns of genes from supplementary tables. Genes are given as human symbols even where the study used another organism, and not in the table's order.

Column: emss-72577.nxml--Gene_Neighborhood
Caption: study, 19 of the SNPs (at 17 loci) reached a level of genome-wide significance (**Table 2**)  TGCT meta-analysis association results for previously published susceptibility lociKIAA0446 SLC25A44UCK2DAZLTFDP2 DKFZp434G222SMARCAD1 HPGDSCENPE CENPE variant proteinTERT hTERTCLPTM1LCATSPER3 PITX1 AK026965SPRY4BAK1 AY383626 C6orf227MAD1L1PRDM14DMRT1GAB2ATF7IP PLBD1KITLGBCAR4 CATX-11 RSL1D1HEATR3 AF086132RFWD3ZFPM1HNF1BTEX14AK125686MCM3APAS MCM3AP
Genes (13): HNF1B, UCK2, RFWD3, KITLG, DAZL, SPRY4, ZFPM1, PRDM14, TEX14, GAB2, MAD1L1, DMRT1, CLPTM1L
